Source: Rummagene, which extracts columns of genes from supplementary tables. Genes are given as human symbols even where the study used another organism, and not in the table's order.

Genes (18): ATP5F1A, BAX, BCL2, FIS1, GAPDH, GPX4, GPX6, MFN1, MT-ATP6, MT-CO1, MT-CYB, MT-ND1, NDUFV1, OPA1, SDHA, SOD1, SOD2, UQCRC2
Column: ijms-25-03572.nxml-Table_1-Gene

Paper: PMC11011565
